Paper: PMC11798832
Gene lists read by software from the paper's tables and supplementary files (Rummagene). Names were converted to human gene symbols, whatever the organism studied; row order is not kept.

Column: 41586_2024_8439_MOESM18_ESM.xlsx-Ex_Fig_9b-Figure_6b
Genes (13): MT-ND6, MT-CO2, MT-ATP6, MT-ATP8, MT-CO3, MT-ND1, MT-CO1, MT-ND4, MT-CYB, MT-ND2, MT-ND5, MT-ND3, MT-ND4L
